Paper: PMC11677236
Source: Rummagene, which extracts columns of genes from supplementary tables. Genes are given as human symbols even where the study used another organism, and not in the table's order.

Column: elife-92741-supp1.docx-0-Gene_name
Genes (22): ACTA1, ACTA2, ACTB, ACTC1, ACTG2, DKC1, FLNA, FN1, GSTP1, KRT13, KRT14, KRT16, KRT5, KRT77, KRT8, KRT9, MYH9, PKM, RBM39, TOP1, TUBA1B, TUBA1C
